Gene lists read by software from the paper's tables and supplementary files (Rummagene). Names were converted to human gene symbols, whatever the organism studied; row order is not kept.

Genes (7): RPL32 SOCS3 PTGS2 CXCL8 IL1B CSF3 TNF
Column: bmh-0002-0001.nxml--Gene
Caption: Briefly, total RNA was extracted from **1**  Primers used in this studyIL1BIL1RACXCL8CFOSTNFAPTGS2SOCS3GCSFRPL32

Paper: PMC6945935
